Paper: PMC5019476
Source: Rummagene, which extracts columns of genes from supplementary tables. Genes are given as human symbols even where the study used another organism, and not in the table's order.

Column: tacg-9-147.nxml--Mutated_gene
Caption: be drivers in UM development and progression are BAP1, EIF1AX, GNA11, GNAQ, and SF3B1 (**Table 1**)  The most frequent driver mutated genes in uveal melanomaBAP1GNAQGNA11EIF1AXSF3B1
Genes (5): EIF1AX BAP1 GNA11 GNAQ SF3B1
